Paper: PMC9005783
Source: Rummagene, which extracts columns of genes from supplementary tables. Genes are given as human symbols even where the study used another organism, and not in the table's order.

Column: mmc7.xlsx-Primers-Primers
Caption: Supplementary data 7
Genes (5): EXOSC10 EXOSC2 EXOSC6 EXOSC8 EXOSC9

Column: mmc4.xlsx-Putative_enzyme-Unnamed_8
Caption: Supplementary data 4
Genes (416): AADAT AAK1 ABCA1 ABCC1 ABCC6 ABCG2 ABCG5 ABCG8 ABL1 ABL2 ACO1 ACOT13 ACOT4 ACP3 ACP5 ACP6 ADH4 ADH5 AFG3L2 AKR1B1 AKR1C2 AKR1D1 AKT1 ALDH1A2 ALDH2 ALDH5A1 ALDH7A1 ALK AMFR APEX1 ARSA ASH1L ASMTL ATP2B1 AURKA BACE1 BACE2 BBOX1 BLM BPGM BTK CAMK1 CAMK1G CAMK2A CAMK2D CAMK4 CAMKK1 CAMKK2 CAMKMT CARNMT1 CASK CDC42BPB CDK1 CDK16 CDK2 CDK5 CDK7 CDKL1 CDKL2 CDKL3 CDKL5 CFTR CHEK1 CHEK2 CHIA CHIT1 CLOCK CNOT6L CNOT7 COP1 COQ8A CPA1 CPA2 CPA4 CPB1 CPB2 CPO CRYZ CSF1R CSNK1G1 CSNK2A2 CTBP1 CTSE CYB5R4 DAO DAPK1 DAPK3 DCLK1 DDR1 DDX19B DDX23 DDX3X DDX53 DDX6 DGKA DHX15 DHX16 DHX38 DHX8 DMPK DPP9 DYRK2 DYRK3 EEF1AKMT3 EGFR EHMT1 EHMT2 EIF2AK3 EIF4A1 EIF4A3 ENO1 ENO2 EPHA3 EPHA5 EPHB4 EPRS1 ERBB2 ERBB3 ERCC3 ERI1 ERI3 ESD EZH2 FAHD1 FAP FASN FES FGFR1 FGFR2 FGFR4 FIGNL1 FLT3 FOLH1 FPGT-TNNI3K FURIN FUT8 FYN GALM GALNS GCK GDA GFPT1 GNPTAB GPD1 GPHN GRHPR GRK2 GRK5 GRK6 GSK3B GSTA1 GSTA4 GSTM2 GSTO1 GSTP1 GSTT2B GSTZ1 HCK HDAC1 HDAC2 HDAC4 HDAC8 HDDC2 HIBADH HK1 HK3 HMCES HPGDS IDE IDS IGF1R ILK INPP5B INPP5D INPP5E INPPL1 INSR ITK JAK1 JAK2 JAK3 KATNAL1 KDM2B KDR KHK KMT2A KMT2D KMT5A KMT5B KMT5C LCAT LCK LHPP LIMK2 LRRK2 LYN MAN1B1 MAP2K1 MAP2K6 MAP3K10 MAP3K11 MAP3K14 MAP3K21 MAP3K5 MAP3K8 MAP4K1 MAP4K3 MAP4K4 MAPK1 MAPK7 MAPK8 MAPK9 MARK3 MASTL MATK MECR MELK MET METAP1 METTL21A METTL21C MEX3C MGLL MINDY1 MKNK2 MRPL58 MST1R MTREX MTRR MYLK4 NAALAD2 NAALADL1 NANP NDOR1 NEK1 NLRP1 NOCT NSD1 NSD3 NSMCE1 NT5E NTRK1 NTRK2 OBSCN OCRL OGT OTUD1 OTUD3 OTUD5 OTUD7B OXSR1 PAK1 PAK3 PAK4 PASK PCSK9 PDE12 PDPK1 PDXK PDXP PEPD PFKFB2 PFKFB3 PGAM1 PGC PGD PHKG2 PHYH PIK3C2G PIM1 PITRM1 PKMYT1 PKN1 PLCG1 PLK1 PLK2 PLK3 PLK4 PNPO POLQ POR PPIE PPP1CA PPP1CC PPP2CA PPP3CA PPP3CB PPP5C PRDM1 PRDM10 PRDM12 PRDM16 PRDM2 PRDM4 PRDM9 PRKAA2 PRKACA PRKCB PRKCH PRKCI PRKCQ PRKG1 PRMT2 PRPF19 PSMD14 PTGR1 PTGR3 PTK6 PUDP QPCT QPCTL RAB10 RAC1 RALB RBKS RECQL RECQL4 RECQL5 REN RET REXO2 RFWD3 RIOK2 RIPK2 RIT1 RNASEL RNF8 ROCK1 ROCK2 ROR2 RPS6KA1 RPS6KA3 RPS6KA5 RPS6KB1 SDS SDSL SETD1A SETD2 SETD3 SETD6 SETD7 SETMAR SGK1 SGK3 SGSH SMG6 SMPDL3A SMYD2 SMYD3 SNRK SORD SPAST SPG7 SPOUT1 SRC SRR STK10 STK11 STK17B STK24 STK3 STK32A STK38 STK4 STS SUV39H2 SYK TAP1 TAP2 TATDN1 TATDN3 TEK THEM4 THEM5 TIGAR TLK2 TLR1 TLR2 TLR4 TNFAIP3 TNK2 TNKS TNKS2 TTN TYK2 UBASH3B UGP2 ULK2 ULK3 UPB1 USB1 USP12 USP14 USP15 USP2 USP21 USP25 USP28 USP30 USP35 USP46 USP7 USP8 USP9X VCP VCPKMT VPS4B WNK3 XPNPEP1 XPNPEP3 XRCC6 XYLB YES1 YOD1 ZDHHC17 ZRANB1

Column: mmc4.xlsx-Putative_enzyme-Unnamed_9
Caption: Supplementary data 4
Genes (419): AADAT AAK1 ABCA1 ABCC1 ABCC6 ABCG2 ABCG5 ABCG8 ABL1 ABL2 ACO1 ACOT13 ACOT4 ACP3 ACP5 ACP6 ADH4 ADH5 AFG3L2 AKR1B1 AKR1C2 AKR1D1 AKT1 ALDH1A2 ALDH2 ALDH5A1 ALDH7A1 ALK AMFR APEX1 ARSA ASH1L ASMTL ATP2B1 AURKA BACE1 BACE2 BBOX1 BLM BPGM BTK BUB1B-PAK6 C8orf44-SGK3 CAMK1 CAMK1G CAMK2A CAMK2D CAMK4 CAMKK1 CAMKK2 CAMKMT CARNMT1 CASK CDC42BPB CDK1 CDK16 CDK2 CDK5 CDK7 CDKL1 CDKL2 CDKL3 CDKL5 CFTR CHEK1 CHEK2 CHIA CHIT1 CLOCK CNOT6L CNOT7 COP1 COQ8A CPA1 CPA2 CPA4 CPB1 CPB2 CPO CRYZ CSF1R CSNK1G1 CSNK2A2 CTBP1 CTSE CYB5R4 DAO DAPK1 DAPK3 DCLK1 DDR1 DDX19B DDX23 DDX3X DDX53 DDX6 DGKA DHX15 DHX16 DHX38 DHX8 DMPK DPP9 DYRK2 DYRK3 EEF1AKMT3 EGFR EHMT1 EHMT2 EIF2AK3 EIF4A1 EIF4A3 ENO1 ENO2 EPHA3 EPHA5 EPHB4 EPRS1 ERBB2 ERBB3 ERCC3 ERI1 ERI3 ESD EZH2 FAHD1 FAP FASN FES FGFR1 FGFR2 FGFR4 FIGNL1 FLT3 FOLH1 FPGT-TNNI3K FURIN FUT8 FYN GALM GALNS GCK GDA GFPT1 GNPTAB GPD1 GPHN GRHPR GRK2 GRK5 GRK6 GSK3B GSTA1 GSTA4 GSTM2 GSTO1 GSTP1 GSTT1 GSTT2B GSTZ1 HCK HDAC1 HDAC2 HDAC4 HDAC8 HDDC2 HIBADH HK1 HK3 HMCES HPGDS IDE IDS IGF1R ILK INPP5B INPP5D INPP5E INPPL1 INSR ITK JAK1 JAK2 JAK3 KATNAL1 KDM2B KDR KHK KMT2A KMT2D KMT5A KMT5B KMT5C LCAT LCK LHPP LIMK2 LRRK2 LYN MAN1B1 MAP2K1 MAP2K6 MAP3K10 MAP3K11 MAP3K14 MAP3K21 MAP3K5 MAP3K8 MAP4K1 MAP4K3 MAP4K4 MAPK1 MAPK7 MAPK8 MAPK9 MARK3 MASTL MATK MECR MELK MET METAP1 METTL21A METTL21C MEX3C MGLL MINDY1 MKNK2 MRPL58 MST1R MTREX MTRR MYLK4 NAALAD2 NAALADL1 NANP NDOR1 NEK1 NLRP1 NOCT NSD1 NSD3 NSMCE1 NT5E NTRK1 NTRK2 OBSCN OCRL OGT OTUD1 OTUD3 OTUD5 OTUD7B OXSR1 PAK1 PAK3 PAK4 PASK PCSK9 PDE12 PDPK1 PDXK PDXP PEPD PFKFB2 PFKFB3 PGAM1 PGC PGD PHKG2 PHYH PIK3C2G PIM1 PITRM1 PKMYT1 PKN1 PLCG1 PLK1 PLK2 PLK3 PLK4 PNPO POLQ POR PPIE PPP1CA PPP1CC PPP2CA PPP3CA PPP3CB PPP5C PRDM1 PRDM10 PRDM12 PRDM16 PRDM2 PRDM4 PRDM9 PRKAA2 PRKACA PRKCB PRKCH PRKCI PRKCQ PRKG1 PRMT2 PRPF19 PSMD14 PTGR1 PTGR2 PTGR3 PTK6 PUDP QPCT QPCTL RAB10 RAC1 RALB RBKS RECQL RECQL4 RECQL5 REN RET REXO2 RFWD3 RIOK2 RIPK2 RIT1 RNASEL RNF8 ROCK1 ROCK2 ROR2 RPS6KA1 RPS6KA3 RPS6KA5 RPS6KB1 SDS SDSL SETD1A SETD2 SETD3 SETD6 SETD7 SETMAR SGK1 SGSH SMG6 SMPDL3A SMYD2 SMYD3 SNRK SORD SPAST SPG7 SPOUT1 SRC SRR STK10 STK11 STK17B STK24 STK3 STK32A STK38 STK4 STS SUV39H2 SYK TAP1 TAP2 TATDN1 TATDN3 TEK THEM4 THEM5 TIGAR TLK2 TLR1 TLR2 TLR4 TNFAIP3 TNK2 TNKS TNKS2 TTN TYK2 UBASH3B UGP2 ULK2 ULK3 UPB1 USB1 USP12 USP14 USP15 USP2 USP21 USP25 USP28 USP30 USP35 USP46 USP7 USP8 USP9X VCP VCPKMT VPS4B WNK3 XPNPEP1 XPNPEP3 XRCC6 XYLB YES1 YOD1 ZDHHC17 ZRANB1
